Paper: PMC7480413
Gene lists read by software from the paper's tables and supplementary files (Rummagene). Names were converted to human gene symbols, whatever the organism studied; row order is not kept.

Column: ZJEV_9_1795362.nxml--Unnamed_0
Caption: ****  Cytokine and DCs maturation marker CD86 profile in DCs derived exosomes subsetsTGFB1IL10IL6TNFIL1BCD86
Genes (6): CD86, IL10, IL1B, IL6, TGFB1, TNF
